Paper: PMC3964220
Source: Rummagene, which extracts columns of genes from supplementary tables. Genes are given as human symbols even where the study used another organism, and not in the table's order.

Column: oncotarget-05-451-s002.xls-Supp_Table_1-GATA2_as_a_potential_metastasis-driving_gene_in_prostate_cancer_-_Chiang_et_al
Caption: Upstream Regulator Analysis tool pinpointed 18 potential upstream master regulatory genes, as shown in **Supplementary Table 1**
Genes (17): AHR, ARNT, BCL3, E2F1, EPAS1, EZH2, GATA2, HIF1A, IKZF1, MTPN, MYCN, NFKB2, PPARA, PPARGC1B, STAT4, TRIM24, WT1

Column: oncotarget-05-451-s002.xls-brown-Supplementary_Table_2_Expression_changes_of_genes_in_brown_yellow_modules
Caption: Upstream Regulator Analysis tool pinpointed 18 potential upstream master regulatory genes, as shown in **Supplementary Table 1**
Genes (94): ACOT9, ACSS3, ACTA2, ACTG2, ADAMTS1, AHNAK2, ANO6, ANP32E, ANXA1, ARHGAP10, ARHGAP20, C1S, CACNA1C, CCDC88A, CD55, CD59, CHRDL1, CLIC4, CRIM1, CRYAB, CYLD, CYP3A5, CYTIP, DDX31, DENND2C, DIO2, DIPK2A, DNAJB4, DPYSL3, DST, ENTR1, EPB41L4B, GBP1, GLT8D2, GNA14, GPM6B, HBEGF, HEPH, HIPK3, HLF, IL6ST, ITGB1, KCNMA1, KIT, LAYN, LGALS3, LONRF3, MAP7D3, MCMDC2, MEF2A, MEIS1, MET, MITF, MLKL, MPZL2, MYL9, MYLK, NAV2, NOSTRIN, PDE4D, PHACTR2, PLA2G4A, POLE3, PRDM1, PRNP, PTPRC, QSER1, RASGRP1, RBMS1, RND3, RSU1, SACS, SAMD8, SLC16A7, SLC2A9, SLC35D4, SOD2, SPART, SPRY1, STAC, STK33, STK38L, SYNE4, SYNM, TAGLN, TCEAL6, TESMIN, TFAP4, TGFBR3, TNC, TNS1, VCL, XYLB, ZNF606

Column: oncotarget-05-451-s002.xls-yellow-Supplementary_Table_2_Expression_changes_of_genes_in_brown_yellow_modules
Caption: Upstream Regulator Analysis tool pinpointed 18 potential upstream master regulatory genes, as shown in **Supplementary Table 1**
Genes (53): ACADL, ANLN, CCNA2, CCNB1, CENPE, CENPF, CENPO, CENPU, CKS2, DNAJC9, DNMT1, DSN1, EZH2, FAM111B, FANCC, FOXM1, H1-5, H2AC16, H3C15, H3C2, H4C13, H4C3, HMMR, KIF11, LAS1L, MCM3, MCM4, MCM5, MEST, NCAPD2, NCAPG2, NSD2, NUSAP1, PAK1IP1, PBK, PCLAF, POLA2, PRC1, PRR11, RAB27A, RFC5, SHMT1, SKP2, SLC22A3, SOCS2, STMN1, THOC3, TPX2, TRIP13, TTK, TYMS, UNG, ZHX3

Column: oncotarget-05-451.pdf-4-ion_changed_following
Genes (14): AURKA, AURKB, BIRC5, BMP6, CXCL12, EZH2, F2R, FOXM1, ITGA6, ITGB1, MYC, SNAI1, UHRF1, VEGFB
